Paper: PMC7185626
Source: Rummagene, which extracts columns of genes from supplementary tables. Genes are given as human symbols even where the study used another organism, and not in the table's order.

Column: main.nxml--Matrix_proteins_and_adhesion_molecules
Caption: been demonstrated to induce a phenotypic response in cell-culture studies of anti-angiogenesis (Table 1, **Table 2**)  Anti-angiogenesis RNAi for revealing functions of matrix proteins and adhesion moleculesIntegrin α-6-β4Integrin α-v-β3MMP2MMP9CXCR4TACEMint3ADAM10ADAM12Smad2DAB2 (Disabled-2)VimentinS100A10RECKPINCH-1CEACAM6
Genes (10): CEACAM6 LIMS1 CXCR4 RECK ADAM17 ADAM12 ADAM10 S100A10 MMP9 MMP2
